Paper: PMC12823903
Source: Rummagene, which extracts columns of genes from supplementary tables. Genes are given as human symbols even where the study used another organism, and not in the table's order.

Column: Table1.xlsx-upregulated_proteins-Symbol
Genes (108): UBXN2B, ARHGAP21, EDEM2, CHD2, BACC1, NACC1, LRP1, RYBP, H1-10, TTC7A, CARMIL1, PPOX, RIDA, RPS6KB2, KNTC1, HTRA2, PAM16, PI4KA, BAX, FAT4, GORAB, ADAM17, ARHGAP31, GFER, SSBP3, TRADD, PRMT9, SGSH, GUK1, PXDN, SAMD11, LARP7, PHACTR4, PEX6, USP48, LYPLAL1, NDUFA2, PRTFDC1, ADSS1, WDR48, MAP1A, METTL9, NMRAL1, PDCD4, PNPLA8, CSPP1, SMYD3, ATP6AP2, PATJ, ZFC3H1, CASP8, DVL2, KIF15, NTPCR, CENPV, CPSF1, TOR2A, CASP9, CACNA2D1, ZNF592, SLC25A16, SH3GLB1, CASP3, ELF1, OSBPL10, ALDH3A2, POU2F1, ERCC1, JMY, BIRC6, PSMB9, AAMDC, CSTF2, ECHDC3, POTEA, COL4A1, C1orf50, COLGALT1, ATF7, GAN, PI4K2A, ISCA2, NMD3, CDKN1A, NPR1, PEX1, MOCOS, TARBP1, UBFD1, PTER, BRD3, PGM2L1, ALDH6A1, CIT, HSD17B8, BAD, CAMSAP3, SNX33, POLD4, PLOD2, PSMG3, TMA7, GON7, HSDL2, NFATC3, PCK2, MEX3C, HPSE

Column: Table1.xlsx-downregulated_proteins-Symbol
Genes (140): SACK1B, AHSA1, PHRF1, B4GALT4, TRMT2B, SURF6, ANTXR1, CENPF, MKLN1, COX6B1, RTF2, CDK1, USF1, NUP58, TUBB6, UBN1, OTUD5, ALDH16A1, SQSTM1, FBXO9, PCLAF, HERC4, NFKBIB, CNOT7, DOHH, AAGAB, UBE2S, ATP5MK, CSDE1, AP2S1, B3GAT3, IQGAP3, TCF12, ARL6IP1, UBE2A, TBL1X, JAK1, RPL36A, EPHA2, BCAR3, BUB1, GDI1, HMG20B, TPRG1L, CAMSAP2, NGEF, NAA25, CYREN, CDK6, CYTH3, BRK1, AURKA, SBF2, OGFOD1, PANX1, UBE2C, UHRF1, MED26, MLYCD, RGS10, CIZ1, PURB, CDK4, SNAPC5, MYO5B, TUFT1, ZCRB1, RPP40, GSR, MAT2A, DCAF13, DERL1, UBE2T, SYDE1, TLE1, FOLR1, BRD9, STK10, FOXC1, MAGEA1, NDFIP1, FTL, DSTN, MGMT, STAT3, ORC6, YEATS4, ANKRD54, GSTM3, NSUN5, ERF, RBM22, POM121, STK24, TNRC18, TNRC6A, MLXIP, FNDC3B, MMACHC, BAIAP2, TEPSIN, NACC2, CRIM1, FTH1, NOP53, RIN1, MED28, AAMP, SEH1L, HMMR, LIMA1, IGHMBP2, TGFB1I1, KIF20A, HLA-C, ZNF622, APLP2, TIMM10, VPS26B, PRPF39, MAD2L2, RC3H1, COA4, UQCC1, CCNK, MRFAP1, SMARCA1, NOSIP, PPP4R4, MCRS1, CASP2, HABP4, SLC25A15, SKP2, FNTA, WWTR1, OSBPL2, UCK2, ZNF593, NDUFB4
